Gene lists read by software from the paper's tables and supplementary files (Rummagene). Names were converted to human gene symbols, whatever the organism studied; row order is not kept.

Genes (1450): TAF9B, SLC44A5, NCOA2, DIP2C, ASB15, PAQR9, HNRNPU, SKAP2, SSBP2, TEX2, ZNF486, TRRAP, C8orf58, SEPTIN7, STT3B, AKAP12, MAGEA8, ATMIN, TUSC2, DNAJC9, STXBP5, MAS1, VKORC1L1, CASD1, MPP2, DLG2, EGR3, KRT85, EIF4EBP2, ATRN, EEA1, CSNK2A2, SLC16A2, RBBP6, KCNIP4, MAP3K20, ZMYM2, TECPR1, CDIN1, DHX15, NDUFA5, UBA6, GOLPH3L, KLHL7, LPIN1, PCLO, TRIP12, KCND2, SLC15A4, PATZ1, SH3PXD2A, POC1B, IKZF2, MBOAT1, ZNF263, CAV2, MAP4K4, UBE2R2, ELK3, MAP3K5, ATF6, INPP5A, RALYL, PRLR, RTF1, GABRA4, FAM217A, SLC7A1, ELAVL4, PUM2, ATG2B, CCDC34, ZNF780B, TAB3, CLDN14, ABHD6, SNX25, CMTR2, COL11A2, ASAP1, DNAJC6, ZNF669, ZNF626, HMGXB4, ZNF430, NEK6, GREM1, FFAR4, STK4, MEF2A, HSP90B1, CAPS2, CREBBP, UACA, ZHX3, FASTKD3, PCDH19, MAB21L2, JMJD1C, CLEC12B, CADM3, KDM7A, SREK1IP1, TBL2, CRLF3, SERPINB7, CLIC6, LDAF1, PHYHIPL, SATB2, DDX5, PARD6B, EPG5, CAB39L, UBL3, USP5, WNK1, SESN2, LRAT, RBL2, ATP6V1E1, CEP44, CACUL1, EGR1, HDAC9, SLC35B4, ZNF260, NDST1, REEP5, DNAJB4, NEMP1, TCP11L1, CBX5, PAK3, UBE2D1, NACC1, BCL11A, FOXR2, OTUD4, DEPDC1, ZDHHC17, ADNP, SLC9A7, POM121C, ETNK1, KLHL28, KDM5A, AGGF1, ZBTB44, GPALPP1, PRELID2, CPSF4, HS3ST3A1, DENND4A, OR12D3, SLC1A3, ZNF43, IGSF8, GMNN, TEAD1, CCDC71L, P3R3URF-PIK3R3, EPSTI1, BBX, BUB1B-PAK6, SLURP2, SLC1A1, MTMR10, PRP4K, KCNH1, ITGB8, C10orf88, DSC2, OXSR1, ACO1, PRTG, CCSER1, RAB11FIP2, ELOVL2, STX12, CAMK2G, PIGX, PKIA, MAP3K1, BLOC1S6, LSM8, PPM1A, NDRG4, ALG6, CLEC7A, AGAP1, PCMTD2, ZNF839, UBE2O, GALNT12, MIER1, ADAMTS6, RORA, GCLM, LYNX1-SLURP2, CYP4A22, EFHC2, MARCKS, DCDC2, PTPRB, BLOC1S5, TMED7, AUTS2, UBR3, RAD23B, PHF20L1, SERPINB10, GNB4, RBFA, E2F6, ADH4, ZNF701, ZNF267, TARDBP, SS18L2, LGR4, TMEM170A, ZNF99, ZBTB43, TET2, LRRC31, NFIB, FZD3, PIK3R3, LYPLA1, RADX, BACH2, ESRP1, RPRD1A, ITGBL1, TBC1D15, MAML2, CUL3, USP38, C1orf146, PKP2, RNF38, XIRP2, COMMD6, ACER2, SPOCK1, YTHDF1, QSER1, C3orf38, CASP10, ANXA10, GOLGA6L10, HOXA11, EPGN, RGS8, LRIG1, IDH1, A1CF, DDX4, GCNT2, TMEM59, FHL5, BLTP1, GRM5, MAP7, TRIB1, OXCT1, ORMDL1, SIM2, NCOR1, SEH1L, ZNF708, TMPO, USP46, HNF4G, MTARC2, SDHD, PNMA8A, MYH1, MAK16, TMEM33, TDRD6, MYH2, TET3, MCM6, MBLAC2, F2R, RNF24, PDHA1, CBLB, ZNF473, ZNF91, ST13, DMXL1, NEK10, CPPED1, PHF21B, JARID2, ZIC1, MEIOC, DGKH, MEIS1, ZIC5, TTLL7, PANX3, HSPA13, ENTPD5, PRDM1, CALCR, STAT5B, TGFA, SEMA6D, VSNL1, PRR14L, MAGEB10, ZNF136, G3BP2, PDIK1L, NFIA, KCNMA1, TFDP3, GOLGA6L4, CARD8, FAT3, SNRK, ISOC1, HAPSTR1, MOGS, TOX, TBC1D4, ZNF250, PDXDC1, FZD7, KLHDC2, SLC38A2, ADAMTS5, TMOD1, ZCCHC2, TNRC6B, UBE2V2, ASF1A, ZNF420, ZNF761, NAP1L3, DCP2, UPP2, KRTAP1-1, VCAN, PTP4A2, CCK, POLR2M, RNF103, CAMSAP2, PRRG4, CALCRL, ALG13, HTR2A, INTU, RAB8B, NLGN4Y, ATXN7, MT2A, IGSF10, SV2B, HNRNPH3, MCFD2, TAC1, ZNF652, EFNA5, CCDC73, KDM6A, LARP4B, SLC25A36, TRMT5, COQ7, MINDY2, SPATA6, MARVELD3, SMN2, NFX1, IL6R, ST20-MTHFS, BTBD1, USP45, COL4A5, ATXN1, OTUB1, ANKHD1, SH3BGR, LARP4, VTI1B, GNG2, ACAP2, S100PBP, SERINC5, ZNF236, SMCO4, ZC4H2, PAPOLG, PCMT1, CDK17, ECHDC1, ZNF254, PLEKHA2, SOCS6, SLC17A5, HLA-G, KMT5A, ERCC6L2, GDAP2, SATB1, ZDHHC21, PPP1R13B, RRAS2, SLC35A5, C6orf62, TGIF1, TTC7B, ISL1, MTCL1, PXDN, ZNF24, SLC7A14, CHSY3, SEC14L1, RAB3IP, MARCKSL1, CNOT4, SYNJ2BP-COX16, CNN2, CHST10, SV2A, RASA2, GREM2, ELOVL6, EIF4ENIF1, KPNA1, FOXP2, GIMAP7, ADRA2A, A1BG, PLCXD3, PLEKHH2, PALLD, CD44, PAK6, AEN, PLEKHM3, ZNF273, PPARA, GLCE, PJA1, MAPRE1, RCOR1, SAFB, CELF2, HOXA3, ERBIN, HS6ST3, FNIP2, ZNF107, TNRC6C, STRN, PPAT, ENC1, CNOT2, DNER, WASL, RAP2B, TMED5, TMEM131L, ISCA2, PLA2R1, COL4A4, AFF1, GPR180, TXLNG, TMEM68, IDS, RIT1, SYS1, ITFG2, CCDC186, NPR3, ACSL6, CFDP1, ZNF292, RESF1, GRIA4, LMAN1, KCTD20, TRIOBP, PDE12, NAA50, ZYG11B, GXYLT1, TOP2B, ZNF468, CCN4, ERO1B, GPAT3, NRK, NPY5R, CBLN1, MFAP5, B3GNT5, ZNF30, WBP2, ZNF85, MEIS2, WT1, SAFB2, MEX3C, PPP4R3B, SP3, KPNA7, MTERF1, ATG12, APPBP2, CTTNBP2NL, ISM1, SIX4, STRN4, TRIM13, EIF4E3, TTC9, RUFY2, ZNF281, ZNF695, DTNA, TSHZ3, TCF24, PTPN11, TBC1D9, SCN2A, CRBN, TMEM170B, GSK3B, ZBTB1, PIKFYVE, ZEB1, DMBX1, SPIN4, CLEC2B, ANO5, ZNF195, SGIP1, CDC23, FOXO3, NUAK2, TRIM63, FOXL2, NACC2, GRPEL2, GPBP1, HIC1, ZNF114, FYB1, PAK2, DENND1B, NLGN4X, RBPMS2, STX17, AHCTF1, COG3, IRF2, HLA-DPA1, NIPSNAP2, ATXN7L3, IL1RAP, ARSB, CDC40, CIPC, RGS18, FKBP5, HAS2, MITF, ATP8A1, CSE1L, TNFAIP6, SMN1, GAB1, ALAS1, TNPO1, GRK5, PIAS2, IPO5, TNKS2, NLGN1, MBTD1, ACTBL2, PITPNC1, TOP1, RNF168, CNTN5, SLC35E2B, BNIP2, EXOC6, ZNRF2, EXOC5, RAB39B, DPH6, OGT, CAPN6, CNOT6, DYRK2, MET, SLC16A6, MIS18A, KRT12, RBM27, RPIA, HCRTR2, GPR155, ANP32A, CEP63, CPEB2, MRC1, RNF144B, CEP85L, ZNF469, TTC33, TSR2, PAH, ADAM10, PDE4B, USF3, MMGT1, LBR, SNX24, ELL2, KCNMB4, PDIA6, SH2D1B, SNRPC, INO80D, DOK6, MAGOHB, SRGAP2, HTR2C, GUCY1A2, PPP4R2, PAX9, TRPS1, GHITM, TANC2, RP2, ZC3H12C, LSAMP, HOXA1, GLP2R, IFIT5, NAMPT, PTGER4, ATP8A2, SLC25A40, ZNF765, SEMA4B, NCOA6, IHO1, ESRRG, CFL2, SNRPG, FAS, ZHX1, ROBO2, TNRC6A, KLF3, WDR37, ZDHHC3, B4GAT1, KDM4A, SEPTIN3, STON2, SIRPB1, MAP3K2, SRPK1, ZNF138, FUT4, TRAK2, CTCF, TENT5A, PALM3, AMBRA1, CYP24A1, ZNF280D, FUT9, MAP3K3, NDFIP2, GPR22, POLR3G, CCNH, SNX27, TMPRSS11D, PPP4R4, RETREG3, MESP1, EEIG2, AFG2B, CCL7, CTDSPL, EGFLAM, LPAR1, ZDBF2, TXNRD1, LAMTOR1, RBIS, FREM1, VGLL3, ZKSCAN8, TJP2, SLC12A2, SLC18A2, ATAD1, HDAC7, HELZ, HMGB2, TMEM178B, LGSN, SAA2, GRAP2, TMED10, ARL8B, SMS, PGRMC2, ZIC4, KPNA4, PNRC1, NEDD9, PHLDA1, ZBTB18, RMDN3, NAP1L5, TMEM64, ZNF681, PML, MAT2A, STX3, CBFA2T3, QKI, IL6ST, PEX11A, DLX1, RETREG2, B9D1, CELF1, NSD2, TJP1, RCN1, RCBTB1, ABRAXAS2, GNRHR, PWWP2A, SEM1, RAD17, ZNF257, SNAI2, BCLAF3, NUDT21, GOLGA7B, SFXN5, TRANK1, PIP4K2B, EYA1, DUSP3, SERINC1, NR6A1, CREBZF, PTEN, UQCRFS1, ADCY1, KIAA1958, ZNF585A, SET, RNF4, LMBR1, RCHY1, TMEM101, BICD2, GNPDA1, PCDH18, HDX, CCND1, DDX28, NKX2-1, ZNF579, TTC38, CAPRIN1, CHST3, TBC1D24, PARL, ASCC3, RBM25, THAP12, PRDM10, ANKMY2, GET1-SH3BGR, ZNF737, ADAM19, GLT6D1, PPFIBP1, EPS15, ZNF189, SENP6, DNM3, DTD2, SIPA1L1, TENM1, HASPIN, VAPA, POU2F1, MTSS1, N4BP2L2, EML4, ARNT, GGNBP2, TMEM135, PDPK1, UTP23, TLX1, UBE2D3, TTC23, ACSS1, CTR9, KLHL13, ZBTB34, PSD3, PRSS35, CTSC, ATP6V1B2, GAS2L3, IPPK, SRGAP3, RPRD2, DUSP5, CXCL12, BAZ2B, ZNF550, SLC12A1, RFX3, RAI14, DOCK3, SPICE1, PLEKHA5, SNU13, PDE7B, SAMD12, ATXN7L3B, SGCZ, CNKSR2, PPP1R12A, DHRS11, LRCH1, FDXACB1, C12orf76, RAPGEF2, SMAD5, ULK2, ZNF493, NUAK1, ATP11B, SMAD3, PKDCC, PPIF, AUH, CHRNA2, TSNAX, ARRDC4, NEGR1, SHB, TMEM218, FGD4, UBE2K, ACER3, FXR1, TEX30, ADAM12, EBF3, LIN28B, PIK3C2A, TSPAN12, TMPRSS11B, DNAJC12, ERO1A, PDE7A, TOX3, SLC35F4, SOWAHC, NUS1, MBOAT7, RXFP1, SERINC3, ELF4, TRNT1, GPC6, ZNF793, TNFAIP3, HS6ST2, DCLRE1A, HOXB4, CCDC82, TRIL, C18orf54, FOXO4, ARHGEF6, UBN2, JAKMIP2, ZNF697, ARL14EP, CLEC1A, MIGA1, EXOC3L4, ZNF732, CLDN12, LMNB1, AGPAT4, IRF1, NEDD4, GALNT13, C2orf69, EOMES, FZD5, INTS6, CIB2, CHRNA5, ZNF461, MYCT1, TGFBR3, TRPM7, PTK2B, MAP4, PPP6C, DOCK7, ATP11C, GPRC5B, GLB1L3, ZFHX4, CCM2, HOOK2, ANKIB1, ARFIP1, GARIN1A, TRDN, MEF2C, VAPB, SETD2, MAGI3, CPD, LTV1, NCCRP1, RARS2, ZNF689, YWHAG, RRP15, PPP2R5E, MED12L, NEDD4L, SSH2, ZNF423, PNRC2, RSBN1, MAF, GJA1, ZNF655, CHST11, JAZF1, CGGBP1, LRP5, CHUK, ST6GALNAC3, B3GALT2, TMEM97, MYNN, MAPK1IP1L, CAMTA1, SLC6A14, HSF5, ZNF506, BET1, USH2A, NTRK2, EPHX4, EPHB2, ARMC8, SLC6A15, NGLY1, CNOT8, TBC1D12, CDS2, GLYR1, APOLD1, STRIP2, PTPN4, ST8SIA4, TRHDE, LOC100533997, PRTFDC1, ITGAL, FILIP1, HOXC9, WHAMM, UGT2B10, HOXD10, EPAS1, N4BP1, ZNF680, SOX6, SPIN1, TTC39B, MFHAS1, KCNK5, PRPH2, CSF1, MINPP1, VBP1, PALS1, ST8SIA1, RGS13, TRIM14, PLAU, PATE2, MCM3AP, MED13L, BTBD8, LDHB, THAP2, ZNF677, ARMC1, ODF2, LAMP1, NFE2L2, PRPS1, HEXIM1, PBRM1, ASXL3, WEE1, CCDC62, MTM1, TMCC3, MS4A3, ZNF286A, FAM124A, SEC23IP, PHF19, CHST15, CPOX, CASP7, LIPH, ZNF26, LPGAT1, VCPIP1, NSRP1, NRXN3, ONECUT2, NTS, ASNS, SKP1, ITGB6, IGDCC3, NAA15, DPP10, LRIT2, TGFB2, MAP3K9, SLC38A1, FAM131A, SCN9A, FNBP1L, STARD3NL, RIC1, DLGAP1, CCDC50, NKAIN2, POU4F2, GAP43, USP24, BLCAP, NRG3, STAT2, DYRK1A, ADGRL2, CA5A, LHFPL2, CILK1, DCANP1, JAK1, MED12, UBAP2, ZEB2, SLC4A7, ZNF728, TMEM245, TESMIN, CSRNP2, ZNF235, AZI2, CPSF6, TANGO2, JCAD, MTPAP, ABCC5, RIPK4, TLK1, MAML1, PDLIM5, HUNK, IL12B, CA2, ETV3, STK32A, HRG, THUMPD3, LZTFL1, FANCI, TVP23C, C15orf40, PRRG1, NDUFA2, ZFHX3, CAB39, DENND5A, ZNF287, SMCR8, WNK3, NEK7, NDST3, DYDC2, LHX4, CCSAP, POM121, FNTA, TMEM128, CSNK1G3, CBFA2T2, IMMP1L, MDFI, SRSF1, SHANK2, ZNF587, USP53, GNAI1, JADE3, TPST1, MDFIC, SPOPL, TGFBR2, STK35, CHGB, RBM47, NRXN1, FAXDC2, PFKFB4, ELOVL3, B4GALT4, CLK3, AGPAT5, LGR5, TBR1, PTAR1, ANO4, NPM1, SLC39A10, GBP3, AZIN1, SPATA18, FMR1, HYCC2, ZNF816-ZNF321P, ATXN3, MTF1, IPMK, RNF150, LONRF3, RNF146, SLC4A10, XIAP, RAD21, MSMO1, PGGT1B, BTAF1, PPARGC1A, SUCO, ZNF407, UHMK1, NOL4, CTNNBIP1, NKX3-2, BNC2, WBP4, MAP7D2, PKNOX1, ACADSB, MYL12B, KBTBD8, TAOK1, PLXNC1, PPM1K, ARHGAP20, PROK2, DCUN1D5, CHL1, NCOA1, GABRA1, SYT4, ZBTB2, VCPKMT, CEMIP2, SEC23A, PRH2, QTMAN, BNIP3L, CHD7, RBM6, RAPGEF6, NUP50, LGALS8, AHI1, BRWD1, ZNF426, VRK3, ZPLD1, BEX5, CCNT2, ZNF676, CNR1, CEP350, SIRPA, ZNF721, RPS19BP1, RNF10, EXOC1, VEPH1, TAB2, YES1, TMEM263, SPSB4, THRAP3, DHX57, PPP1R16B, NIN, TRAPPC6B, ACVR1C, PCDH17, DPY19L4, LYZ, SNX5, FNIP1, PRKCE, RNF43, SHROOM2, ZNF90, MAGEA1, GABRG1, BTBD7, MAP3K21, TBCK, CBLL1, SDE2, ERI2, UMAD1, TADA1, ADGRF1, EBAG9, ZNF100, EBF1, DDX47, SLFN12, MYH10, BORA, FBN2, ZNF575, UQCR10, FAM178B, MAP4K3, HOXC4, TMEM150C, ANKRD50, PPP1R17, UFM1, MKLN1, COX20, HSPA12A, VPS26A, ELF2, AKAP11, SPRY2, CPED1, PABPC5, PUS7L, FIGN, FRA10AC1, AACS, FOSB, DCUN1D1, CTCFL, APAF1, SLC4A4, MCM4, GCNT1, TMEM50A, WDR20, NLK, TXN, MRC2, USO1, MICU3, ZNF782, TMOD2, TXK, ZNF208, FBXO25, DCBLD2, RAD51AP1, NEFL, ZNF395, ALDH1L2, ZNRF3, PCDH7, LONRF2, AQP9, OLA1, AP1S2, MPHOSPH8, MIPOL1, ARNT2, CAMK4, FAM234B, LASP1, AKAIN1, FUT1, MSI2, FRAT2, ZNF716, CCDC158, C3orf52, ADGRG2, ADAM23, EGLN2, MED4, NDC1, PNMA2, ERBB4, HSPA14, SRPK2, LIN54, GOLGA6L9, MIA2, SAMD8, WSCD1, PDE10A, ABCA8, TRIM36, MARK1, FBXO32, PKP4, ACSS3, FAM91A1, INSYN2A, S1PR5, ELF5, HRH4, ZNF253, ABHD18, SPATA22, ASPN, COX16, ANXA2, NOL8, KLHL15, ALDH1A2, STXBP6, ASAH2B, ZFP28, ZSCAN16, YOD1, COL4A1, GPSM1, ZNF117, ZNF730, AKR1C2, SMIM9, SCG5, ZNF559, DIPK2A, SLC26A7, TTF1, CCDC6, FRMD5, PREX2, REPS2, SLC6A2, CLCN3, LPP, MIEF2, DVL2, KCNK3, KLF5, C5orf63, HMGA2, ROBO1, SWT1, SYNRG, C9orf85, ABCA10, RIMKLA, SESN3, FAM114A2, SFT2D1, TMEM70, PLAAT5, RPP30, SPHKAP, ETV1, FGF2, SSR3, CNOT6L, RPL31, MTHFS, GLS, CLVS2, NAA16, SNX30, SMIM18, CHST7, CCNG1, NUFIP2, ZNF28, ANKRD33B, FGF14, ATF2, REEP1, SCAF4, OTULIN, MATR3, TMEM87B, SEC24A, CNTLN, TMEM38B, SYNJ1, NR1D2, IFNA8, GPRASP1, MTMR9, PAXBP1, RAP1A, BTLA, CRISPLD1, OSBPL8, CDH1, HOXB5
Column: Table1.xlsx-Target_mRNA_prediction-Unnamed_20

Genes (738): TGFBR3, ACTN2, KPNA3, USP6NL, KMT5A, C1QL3, PCDHA10, ALAS1, USP24, PCDHA2, REPS2, TECPR1, JAM3, GGNBP2, LRIG1, MFHAS1, SLIT1, MINPP1, XRCC5, NUS1, YIPF6, PICALM, PAQR9, PRDX3, FNIP2, QKI, RYBP, GGCX, DNAJC15, SIX1, C8orf58, MAPRE2, SMAD3, A1BG, NUCKS1, RAB35, CPEB3, NDC1, MGAT3, PPP1R13B, DAB2IP, MARCKS, ACVR2B, MYO6, IL17RD, PWWP2A, PBX1, PLPBP, RPTOR, FOXO4, RNF38, FOXB1, RNF43, CCNL2, TNKS2, FRAT2, SHB, ZEB1, PARD6B, TGFB2, MIGA1, GAP43, PDCD4, ADAM23, ORMDL1, SLC9A7, FRK, FBXO10, PBRM1, COL4A1, ARL6IP1, THAP12, IL21R, BCL9L, TBR1, ACO1, GOLPH3L, PCDHA6, STRIP2, PPP1R16B, RAPGEF2, STAT5A, KMT2D, WAC, FBXL14, RALYL, GALNT12, LGALS8, TSPYL4, PCDHA8, N4BP1, HEPHL1, PITPNA, FRMPD4, SETD2, FZD5, XYLT1, ZNRF2, SETD1B, PURA, GCNT4, HOXA11, RXRG, CDK17, NDUFC1, NLK, CBLB, NAP1L1, CCNG1, ALDH1L2, FOXL2, TMEM229A, FKBP7, NDUFA3, UBA6, TCF24, EXOC3L4, PRP4K, TARDBP, CCL7, CEP20, SLC4A4, LRCH1, FGD4, ZC3H12B, LMNB1, CPLANE1, CNNM2, RUFY2, FOSB, GABRB1, MAGI1, SLC25A40, USP31, MARCHF9, FBXO32, HAS2, CCDC82, PPP2R5E, ARID3B, BTBD7, CADM2, MAP3K3, PALLD, COX15, NISCH, BORA, DZIP1, DHX15, ZNF292, NXF1, TADA1, ZNF319, PHF21B, RAB8B, IKZF3, PGR, PRRC2B, CD163, SPSB4, SNX22, IL12B, PCDHAC1, PHYHIPL, TBC1D9, PCDHA1, ADRA2B, COL27A1, TMOD1, WASL, PKIA, SWT1, SLC1A3, ZNF793, ACTBL2, CLDN14, MYCBP, GNG10, DLX1, SP1, EIF4E3, CCDC6, DNAJC25-GNG10, SERINC5, CLK4, GPR22, PRPF40A, BMPR2, MATN1, SEC31B, FAM117B, PROK2, VCPIP1, DEPDC1, PRDM10, ANKFY1, PTPN4, SALL2, SYNGAP1, WTAP, RBPMS2, MPHOSPH9, MTCL3, PDE3A, SIM2, STRN, NR2C1, RAD17, VDR, KCNK3, OTUB1, ADCYAP1, IPO5, CPSF4, SNAP29, VRK3, CEP85L, PTGR2, PCDHA11, PYGO1, TFPI2, TOPBP1, FBN1, HELZ, ARNT2, PHACTR2, PPP1R12A, GRM5, SEM1, CDK13, STAT1, KPNA5, FAM234B, IPPK, STK38L, GABRB2, EPN2, STX17, TRPM3, HDAC7, MAP3K9, TIGIT, CHST10, SYT4, STK35, EPG5, FKBP5, SOX11, CLK3, DLGAP1, PLEKHF2, CEP350, GPRC5B, WDR31, MCFD2, CASP7, TMEM170A, C2orf69, TENM1, GRAP2, FAM222B, IL1RAPL1, GCC1, CCL22, ANKRD50, TBC1D15, ACSS3, CBLN1, PJA1, C6orf62, LRRC31, ARSB, EGLN2, MAT2A, IRF1, NEU1, PIK3C2A, SFXN5, THAP2, NAA50, B3GALT2, SIK2, SPCS2, TRPS1, LPAR1, PCDHA9, RETREG3, VAPB, UTP4, CADM3, HS6ST2, KDM7A, SPTSSB, SEMA6D, FRMD5, ZIC1, TAB3, PCDHA12, CTXN2, PAK6, SCAI, TTC33, MAPRE1, NUDT3, FIGN, FZD4, ATMIN, SFRP4, FREM1, HSP90B1, BICD2, CNN2, MYH1, DMBX1, KCTD16, HS6ST3, PDPK1, COX16, ABHD18, NCKAP1, BCL2, SNX27, ABL2, SYS1, CHST15, MARCHF6, CLDN12, CPEB2, ZNHIT6, KIF1C, PRDM1, EIF3A, SDHD, DCUN1D3, POM121C, IDH1, PTP4A2, CEP128, ETNK1, ZNF23, HIPK2, ZNF280C, DNMT3A, HSPH1, ATXN7, RCHY1, ZSCAN29, NRGN, ZIC4, KCNIP4, HOXB5, VSNL1, PAPOLG, PCDHA3, STAU2, DUSP5, ZKSCAN1, RUNX1T1, POU4F2, SLC30A1, WBP4, USP46, AUTS2, ZNF329, RUNX2, TMEM200C, SPOCK1, WNK1, TACR3, EMSY, TK2, GHR, WASF2, NOL4L, PCDHAC2, TMEM178B, SREK1IP1, ATXN1, EML5, ZNF471, TET3, UMAD1, RNF7, NAP1L5, ADAM19, TRRAP, CRLF3, GLYCTK, SH2B3, EBF1, SLC5A3, CRTAP, DLD, PTGFR, DNAJC30, SEPTIN3, MARCKSL1, ZBED3, ATXN7L3B, RPS6KA3, ATP11B, CEBPA, CIPC, PPM1D, KCNH1, HOXC11, MKX, FOXK1, SH3PXD2A, PDE7A, ARHGEF5, ANKRD52, USP5, PPP3CA, LIPH, TANC2, HTR2C, PCDHA5, PDE8B, LIMK2, VPS26A, INTS6, TENT5C, FAM178B, PCDHA13, ANXA2, EPS15, OSBPL8, MORC4, ZNF579, FAS, TRABD2B, XTBD1, HSPA12A, SLF1, PIK3R3, AEBP2, NFIX, PTPN14, DIO2, CXCL12, AKAP12, EBF3, RETREG2, ESRRG, ITGA1, HOXA3, ZNRF3, PPP6C, HNRNPU, CCAR1, SLC1A1, ISL1, BBX, QSER1, RCOR1, CELF1, MEFV, NACC1, TNIK, WNK3, PDE3B, PDCL3, HMGB2, CHL1, PKDCC, NFIA, JADE1, ASAP1, INO80D, FTO, SEMA4B, ISM1, CIB2, TMEM87B, CTNND2, DLG2, TANGO2, NRXN3, USP30, FUT9, SGK1, IPMK, HOXD10, TIA1, GTPBP10, PFKFB4, MAF, CTNNBIP1, CDKN2AIP, TMEM131L, CREG2, TAOK1, SLC25A53, GNPDA1, ZNF469, CCN4, TNFAIP3, DDX5, TNFAIP6, PKP4, SLC6A14, THRB, TMEM120B, NDST1, BTAF1, SHROOM2, RAD9B, LMAN2, BNC2, MYO9A, SIX2, CYB561D1, GJA9, NUAK1, AMER1, CTTNBP2NL, PNMA8A, JARID2, BAZ2B, SS18L2, GRK2, KCNB1, SLC25A36, FRAT1, SMS, CASK, SNRPC, FRA10AC1, TMEM144, LMOD3, RBM12B, KCNJ15, CTCF, CAPN6, PSD3, PNMA2, KCNK1, NETO1, LYPLA1, ELF4, ZCCHC2, MSMO1, PIP4K2B, JAG1, SGIP1, TENM4, NLGN4X, DIP2C, SRPK2, MMS19, MED28, COLEC10, FUNDC2, GLB1L3, PDXDC1, MEF2C, CEP15, CSNK2A2, PALD1, CPEB4, ZNF226, IGSF8, NCOA6, BLTP1, CNOT6L, NPC2, ABCA1, ZC3H12C, EOMES, SATB1, MAB21L2, ICMT, CBFA2T2, SLC6A2, BLCAP, ATP6V1E1, TENT5A, ZNF655, HM13, EIF3M, HYCC2, PKNOX1, POU6F2, TRIM44, COL11A2, GPSM1, SLC36A2, PGRMC2, PCF11, LHX4, PCDHA7, ZBTB44, PLCG2, CKAP4, RIC1, MITF, CYB5R1, CHD7, MUC19, POP1, UBN2, SETX, EIF4ENIF1, PDE4B, EPC1, WASF3, SLC25A16, SLC2A4RG, NAA15, PAX9, TRERF1, CLEC1A, ELOVL3, ELL2, CHUK, MOGS, GCA, SLC30A9, HEXIM1, STOX2, TADA2A, SNX30, TNFSF13B, CUL3, ERBB4, RBM25, RFFL, PRR14L, MIA2, MPP2, EIF1, RIMKLA, SPRY2, LPP, HOOK2, UNC13A, EPAS1, GAPVD1, EML4, DCP2, SLC12A2, ZC3H6, CSNK2A1, TOP1, PTK2B, WDFY1, ZC4H2, PLCXD3, PCDHA4, VCP, RAI14, GHITM, KSR1, MEF2A, WHAMM, ESRP1, NKAP, ZFHX3, PNRC1, ZNF839, FAXDC2, RTCB, GNG2, PRRG1, CEMIP2, ZNF667, SRRM4, RIPK4, CLCN3, PARD6G, TNRC6C, STX12, TRIM24, VMP1, TGFBR2, MSI1, GABRB3, FAM114A2, SRGAP1, ATXN7L3, PCDH19, GBP1, NT5DC3, KLHL5, WIPF2, EEA1, PRR13, MDFIC, LBR, SNX6, ZBTB2, MEIS1, CREBZF, POLR1E, BMP2K, ANTXR2, OBI1, TXLNG, MED13L, KIAA1958, TMEM64, THSD7A, MRC2, RSBN1, ZNF287, VCAN, CASD1, MAP7, CFAP36, ZNF654, PLA2R1, ZBTB43, RELCH, SLC8A1, YTHDF3, TNRC6B, TLK1, CALCR, EPN1, RUNX1, KLF3, FUT4, SLFN12L, STXBP5, ELAVL4, PLEKHA3, TET2, PPL, ELOA, SEPSECS, EOGT, TENT4B, RBM27, GMPS, RPRD2, AFF1, TMEM268
Column: Table1.xlsx-Target_mRNA_prediction-Unnamed_22

Genes (1327): GPR153, ANKRD60, CNOT7, CHP1, PLCL2, NECTIN3, CASTOR1, CLTC, CD164, AFF1, KRTAP3-1, PATL1, TESK2, NHS, GULP1, GNRH1, ADD3, ABR, MMAB, ZBTB4, CBLB, ZDHHC23, TXLNA, DDX6, ZFYVE26, KLF7, LPP, MEX3C, IGF1, NCKAP5, MATN3, PON2, BICC1, BCL7A, ZNF469, ELK3, MKRN1, CLVS2, MAPKAP1, MBNL2, PDE3B, SNX27, PTCHD4, RAN, ICA1L, SCN9A, PIGS, IDNK, NCALD, MOG, SNX17, ZNF468, PCDHA4, LRRC8B, TK2, MCPH1, GOLGA6C, PCDHAC2, ATG4D, PCDHA2, ZFPM2, PCDHA8, FIBIN, VAMP3, AGO1, XYLT1, BNIP2, CUL5, PDE1C, CDC42BPA, KALRN, IL15, RICTOR, SYNM, KCNK17, ARMC8, GET3, TGFBRAP1, VAMP1, HECW2, KRTAP26-1, PLS1, RGP1, PLXDC2, MON2, RERE, GIT2, GABRR1, VGLL3, C5orf24, GABARAPL1, MMGT1, CIMIP6, ARFGEF3, LIN9, TNKS, ZNF644, WDR44, SLC24A3, CAB39, PLXNC1, SOS2, CCND1, SPRED2, CNOT6L, UBXN2B, SYT11, SLC26A2, MFSD6, SMAD5, GPR26, POU3F2, FOXP2, ELL2, ADIPOR2, RACGAP1, VPS4B, PIGA, RAPGEF2, PLCB1, SNIP1, MAVS, SMCHD1, ATP12A, RBBP8, PSG2, ANKRD10, MYCN, DHRS3, ATF2, RCOR3, BDKRB2, NFATC2, FLNC, SRGAP2C, DNAJC16, ABHD5, NANOS1, SPTSSB, CNIH4, TGIF1, PCDHA11, CCDC33, NPTN, FAM222B, CHD5, FBXW10B, SMCR8, VTI1A, HOXD1, FAM20B, NUFIP2, STRN3, SLC6A6, GLRA3, BCL2L11, PNP, GUCD1, ZNF772, LEMD3, GOLGA6A, ATP2B2, CA8, NFYA, OTUD7B, TPGS2, OSBPL11, SEL1L3, TMBIM6, KHDC4, ELK4, EDNRB, GIGYF1, MAP3K20, REEP1, SNX18, KIF1B, ESYT1, SNX3, SKIDA1, GATAD2B, AEBP2, KCNK10, LETM2, CBLN2, IQCH, ADCY9, MED13L, SLC31A2, EIF4A2, RTN1, STK39, EXOC5, PI15, CAST, RPL27A, TLR5, RBMS1, RASEF, PSG9, DENND6A, FAM76B, MED13, NAALADL2, WDFY3, CTCF, BEND4, LIN52, WBP2, CAMSAP2, PLEKHH1, MMP13, SCN1B, RB1CC1, RAB33B, NCOA4, RAP1B, SMAD4, SEPTIN7, F3, SEC11A, CAPRIN2, PTK2B, MTF2, SLC35E4, CEP170, PAK6, PLPP5, CYB561D1, TRIM23, ZIC5, KBTBD8, PLEKHM3, FRAS1, ZBTB18, ANGPT2, HNRNPA1, RGPD1, PCDH15, TENT5A, BCAT1, RANBP17, AAK1, G3BP2, RAP1A, NIBAN3, MACIR, BACE1, IFITM10, FAM161A, CLIP1, MTCL2, SNX31, SOCS3, KAZN, SULF1, ZPLD1, SEMA4C, SLC30A4, IGFBP3, NAV3, MPRIP, MEDAG, KCNT2, KLHL3, BRD10, CAB39L, SH3KBP1, SPRYD3, WNT7B, MYO9B, SIGLEC8, TSHZ3, ERBB4, ADCY1, SCN8A, EHBP1, NEUROG1, SLC27A1, EML1, ZNF678, SYBU, RUNX3, EEIG1, FLCN, ZBTB10, TBC1D25, TP53INP1, PRKX, CCNL1, NPEPL1, WAC, SYN1, ABCA1, NRK, PCDHAC1, ATG14, ANXA7, MFF, B3GALNT2, ATXN1L, ERI1, DYNC1LI2, PRUNE2, EVC2, EREG, NAP1L2, FRZB, RSPO3, PPP6R3, STEAP2, ANTXR1, GTPBP10, UBN2, CCND2, CDHR1, MACF1, ZZZ3, SLC9A2, CNKSR2, RAI2, BEND3, AGO4, MDM4, MYH11, CPXM2, TCIM, SEL1L, SCN3A, TXK, TMEM47, PLAA, TNPO2, SEMA6D, CCDC126, SIPA1L1, ARRDC3, ABCC3, RUNX2, NCKIPSD, RAB14, SH3D19, SIK3, PTEN, KDM2A, FNDC3A, KCNH1, LGALSL, PRRT3, B4GALT5, ALG13, MIGA2, GAD2, SLC6A11, PHF13, PIK3CA, AGPAT3, FZD6, KCNA4, SYT2, IVNS1ABP, G0S2, PDCD1LG2, PFN2, CISD3, RNF111, WASL, SATB1, SFMBT1, STIMATE, THSD7A, CLIP4, ACBD5, UBE2D2, PHF20, RALA, RAD23B, MLLT6, SCUBE3, CCDC6, MXD1, PRR5L, DSCAM, ING2, ALG2, LMLN, SLC48A1, BPTF, MECOM, SIRT5, RAB13, ITPKB, MDFIC, NFIA, ABCA5, ATP10A, CLCN6, ATF7IP2, GOLGA6D, CACUL1, SLC9A1, TAF4B, TSC1, C2CD5, CSMD1, MAB21L2, CDK19, REEP3, NR3C2, ZBTB46, QTMAN, SCN2A, ATXN7L1, DOCK5, NEUROD1, TSPOAP1, TKTL2, RPS6KA5, FKBP15, CD96, SLC25A21, MSI2, GNA12, MPHOSPH9, ABHD17C, SLC35F1, DLG5, ITPR1, LLGL2, HIPK3, ATG16L1, UBE2A, MN1, RAD51D, DNAJA2, BARD1, NACC2, ZRANB2, HNRNPD, BRWD3, BMP3, MTF1, ACADSB, CBX1, HNRNPF, RASGEF1A, GZMK, KIAA2013, MACO1, MALT1, INSIG1, PDGFD, CEP104, PARPBP, NBEA, ZNF827, RCOR1, MTRR, PTGER2, HS3ST1, KCNK2, LRP12, IFI44L, STK35, PRKAR2A, VCPIP1, MED26, PIK3R3, EMC7, SOCS5, SAMTOR, FN3KRP, PHAX, CDC23, FBXO8, KPNA6, MAP1B, MEF2A, HBS1L, AQP5, FMR1, ZFAND5, ITGA6, STS, WDR20, IGSF3, TOR1B, KLHL17, MBD4, TNFRSF12A, TMEM45A, NMT2, SLC17A6, PPTC7, PIANP, GPR137B, SLC25A6, TENT2, KLHL11, DOCK4, MPPED2, PABPC4L, SUB1, ARRDC4, RORA, MBD6, GAREM1, NAT1, MAP3K2, RFX4, ACSL1, EBF3, ULK2, SLC30A7, WBP4, PCLAF, STAT2, ZNF716, KLF13, NRP2, IL6ST, CGGBP1, SYT6, ENPP5, IMPDH1, PHAF1, POSTN, UBL3, C2orf15, SPOCK1, SGK1, PTGES3, HEMK2, ACOX3, NAPB, DDX3X, SAR1B, DBT, EPC1, ARIH2, MLEC, FOXL2NB, GRB10, DENND4C, SIVA1, MTMR12, NTRK2, SMARCA2, ROBO2, ITSN1, COA1, DNAAF9, EVI5L, AGFG1, ZNRF3, SP100, MB21D2, SEC61A2, KAT14, SERPINB12, ZNF804A, ACSL4, CDS1, NR4A3, VPS37A, E2F8, DICER1, BMPR2, PTPRD, RBM20, TMEM117, SLITRK4, TGM3, KLHL20, WDR33, DIPK1A, UBR1, PSG1, TMEM250, EFNB2, UCP3, DOK6, SLC16A7, CREBL2, EYA4, C2orf42, DCBLD2, RAP2B, RAPGEF4, ZNF684, ERBB3, NRBP1, CD55, PHTF2, S1PR1, SLC12A7, TAOK1, RUNX1T1, CAMTA1, LRRTM2, LIMCH1, IL1RAP, ARL8A, CDKL5, GUCY1A1, CAND1, DNAJB1, TMEM245, ZFP91, PARP8, HBP1, TMEM63B, TM9SF3, FAM114A1, C3orf70, SEC22A, PPARA, AKAP1, KLHL42, MSMO1, ANO1, ANKRD29, CCDC47, ATXN7, DDHD1, WNK3, HYCC2, WEE1, DHX40, MOSMO, RAF1, PRC1, PI4KA, PHF11, EIF4G2, EIF4E2, CALD1, CCSER2, NF1, C5, USP33, RNF217, TBK1, GOLGA6B, WRNIP1, YIPF6, PDE7B, PCGF5, AUH, VAPB, PRICKLE2, OTUD1, JRKL, TMEM64, PPP2R5E, MAPK8, TEK, ELMOD2, PITPNM2, HMGB1, GFPT1, AKAP7, KCNJ2, LRIG3, RNF216, CC2D1A, EPC2, GRAMD1B, DNAL1, INF2, INO80D, LONRF3, ZNF367, TLN2, GPBP1, SUZ12, PSG6, SLC6A8, CYP2U1, PRKACB, DCAF8, STX16, PLEKHF2, DOCK3, MMP7, GRM1, PROX1, SACK1F, ZNF718, PCDHA1, VSTM2B, ZDHHC7, BAMBI, ZNF711, ITGA2, MED12L, FUT2, RIN2, PXDN, TOGARAM1, CRACD, SLMAP, RPS6KA2, RUFY3, LCLAT1, P3R3URF-PIK3R3, RPS6KA6, TIAM1, CXCL12, AGPAT5, NOL4, PGR, ESR1, PDE5A, VPS37B, PDIK1L, SDC1, PIKFYVE, OCRL, LDLR, MLYCD, MIER1, LIN28B, TRIM2, ASXL2, PRDM1, MTCL1, GALNT1, DDX3Y, PCDH7, ALG1, USP12, MFN1, USP6, TNIP1, CUX1, SOCS6, BTBD7, HIP1, DTNA, MID1IP1, FHL5, MYO5B, ATRX, BAG5, PPP1R15B, RAB34, MEMO1, SPTY2D1, DENND1A, STARD8, DKK3, RBCK1, TMEFF2, ZNF217, ZC3H12B, STK38, KPNA3, SNPH, PCDHA9, TENT5B, ARFIP1, TSPAN12, KIT, LRP2, ARHGEF26, FAM168A, FBXO16, MAP3K1, SCAI, RASSF2, GSC, GJA1, PKNOX1, HIPK2, SV2A, SBF2, STOX2, TGFBR2, FRS2, HEG1, PDPR, KATNAL1, FYRD1, TUB, SLC14A1, TRPM8, NAT16, FBXL20, UBE2D3, PPP1R13L, PHF14, UNC13A, KLF2, DLC1, FXR1, WNT3, GSKIP, RAP2C, CASTOR2, NDNF, MTMR10, SLC9A6, PFKM, BRWD1, DNAJC27, LONRF1, PTPRG, SACK1D, PYGO2, TMEM196, TNFAIP3, FAM43A, CNOT4, SAR1A, FMC1, CPD, BCAR3, LMNTD1, HIPK1, CLIC4, MAP3K12, RALGPS1, ST8SIA4, TLCD5, DAG1, LMX1B, ADGRL2, ASAP2, RNF167, L3MBTL3, PYGB, ZDHHC18, PPP1R12A, USP13, MS4A10, SIN3B, GMNC, FOXD4L1, FBXO32, CPEB1, FIGNL2, EIF1AX, EPHB3, SMOC2, ZMYM2, FUT9, ADCY7, MAPK6, ABCC9, TAB3, BTG1, SWSAP1, ST3GAL5, DGKG, EPHX4, CARD10, SEC22B, NBEAL2, INO80, SHCBP1, TIA1, PCDHA12, POU4F1, TFCP2L1, IL26, CNOT6, IFT81, KIAA1217, PHIP, EPS15, LDAF1, GNB1, STK32B, IFNW1, OSBPL6, KRTAP2-3, PEX5L, ATP6V0E1, RAB2B, ERCC4, SLC34A1, GPR39, KCNQ5, PDE4A, ADAM12, BUB1B-PAK6, CREBRF, MFHAS1, TAF4, PTPN21, RNF145, APPL1, WNK1, KLF10, LBH, CSF2RB, FOXP1, EMX2, BNC2, TET3, CASP10, HDLBP, AK4, STAM2, C11orf96, RAD51B, DNAJB14, MREG, AP1G1, ATXN10, RAB21, NALF1, STX18, PPFIA2, ITGB8, SMURF1, HNRNPA1L2, FHIP1A, RAB5B, PPP2R5A, PPP6R2, CS, ZNF516, EOGT, KIF13A, RBFOX2, GPR180, TMEM59, GGA1, DESI2, MAML1, CDH11, RTN4RL1, DUT, TBC1D8, PHLDA3, SPATA2, ACTB, CAMSAP1, CHIC1, VPS35, FBXW11, TGOLN2, HSPA2, JARID2, MICAL2, BCO1, RHOB, RNF38, ATG5, ZNF680, SMG1, SECISBP2L, SLC11A2, ZER1, ARID4B, GPCPD1, SNTG1, ATAD1, PCDHA5, MCTP1, SHANK1, SETDB2-PHF11, SF3B3, CBX6, PLPPR1, IREB2, GTF2A1, NDFIP2, MID1, SHISA6, GNAQ, RNF19A, HOMER1, AQP4, COQ10B, CASP2, PCDHA10, CBFB, RNF208, ANKRD42, SLC26A7, SPIRE1, MTMR6, RNF11, TXLNG, RFTN1, CUL3, RAB18, HOXA9, KCNE4, SH3RF3, SOCS1, LY75, FKRP, MPP7, NSUN5, MYCL, PCARE, TGM2, RABGAP1, EBF2, CALM1, ITCH, BLCAP, ZBTB20, REST, CYSTM1, DENND1B, PPHLN1, PCDHA13, IL17RD, KLHL28, SLC2A13, PCLO, DIP2C, ID2, SV2C, MAGI2, ARHGAP21, ARHGAP1, PGM2L1, ARHGAP12, ST7, SLC49A4, MBNL3, ADRM1, NME7, PTCD3, ATP2C1, ZMYND11, ADSS2, CR2, VCF1, RO60, SAXO6, FBXO48, TNRC6B, HSPBAP1, CNTFR, PCDHA7, MAPK10, CGN, YTHDF2, PACS1, NEXMIF, BTAF1, SAMD8, RASL12, BTF3L4, RRAGD, PCDHA3, DYNC1LI1, TNRC6C, HERC4, CD84, CASP8, JAZF1, SERPINE1, DNAI1, WBP1L, ARAP2, ARL8B, GABBR1, ADRB1, NLK, EDARADD, KSR2, NCBP2, NFIB, KRTAP19-3, SLC38A2, KRAS, HNRNPUL1, METTL15, ASB7, LDAH, CASZ1, SRSF6, CNGA3, NMBR, SLC35D1, VGLL4, FOXF2, FASTK, GRSF1, ZBTB11, DOCK10, PRRG4, ZNF521, WWP1, TGFBR3, SAMD4A, VPS26C, SRGAP2B, DLX1, MAPK1, FAM177B, ZMAT3, S100PBP, CCDC88A, SERINC3, PHF12, RNF44, PSD, ARHGAP11A, ARC, ROR1, RHEBL1, R3HDM2, HCFC2, BNIP5, PMEPA1, DPYSL5, SHANK2, RAB8B, SLC26A4, FAT3, HS3ST5, RAB1A, COX8C, CSPP1, NPAS2, NUP54, EPN2, THBS1, FLT1, SLC4A7, PALLD, EYA1, MGAT5, HNRNPUL2, DUSP7, KLHL15, ZNF831, SGMS2, GTF2H1, ZFYVE9, PFN1, ANKRD13C, PCDHA6, WDR26, RGL1, SRA1, AFTPH, BBX, SPEN, PLAG1, ARSD, ZNF518A, VANGL1, ZNF445, NEK7, ACTN1, MAP2K3, MAP4K3, CCPG1, CDC37L1, NDUFB2, INHBB, ELOVL5, ARFGEF1, ZBTB14, NPAS3, RBMS3, ATP6V1B2, CFL2, AMMECR1L, TMEM9B, NIPA1, CCDC186, CHST1, ALS2CL, ADNP, ITPRIPL2, PATE2, SOX6, PRKAA1, MOB1B, MYOT, ATPAF1, CLHC1, CEACAM8, ZNF736, EEA1, SIX4, PITX1, TRAK2, NPY2R, FBXO28, FOXD4, ATP6V1C1, DCUN1D3, WDR1, ADAMTS15, SLC37A1, LNPEP, SOX4, PSAP, ZNF320, TMEM273, GRK6, MINDY2, DSEL, HIC1, CBY1, GRIN2A, MINK1, BLOC1S2, CCNT2, ANKIB1, DSE, BCL3, TNFRSF1B, NFIC, WDR35, PIK3CB, CHD2, WNT10A, PSMF1, ETV5, YY1, SCN4B, ST8SIA3, ZNF721, ATXN1, FRMD4A, USP37, ABCD3, STK26, CLOCK, ATL2, SMOC1, DCP2, RAB23, C10orf71, CACNA1C, PPP6R1, MBD2, CYLD, RAPH1, CCM2, GDAP1, TRIM33, JAKMIP1, PTBP3, CSF1, QKI, LRP2BP, PNRC1, DLX3, CHEK1, SYT1, TTC9, CD244, ANGEL2, NME4, CREB3L2, PCDH10, MYLIP, ZNF609, EPGN, BMP6, TBR1, LRIG1, NDFIP1, SKIL, CNR1, ABCB7, TMEM267, JADE1, POGZ, EXOC6B, KDM6A, SPHK2, LRRK1, SHTN1, MAPK14, KICS2, PSG11, ZBTB39, ATP11A, ZC3HAV1L, EPG5, UHMK1, KIF3A, WDR45B, SOX5, ZNF385B, NAPEPLD, RELCH, CEP350, ENC1, CPEB3, RFX1, PIK3IP1, TRPC3, SESN3, MRTFB, FAM234A, ZNF800, MRPL19, TNC, CNPY3, ARPP19, IGF2R, PHLPP2, POLI, USP8, MECP2, CEP55, DMXL2, CEBPG, KCNC4, RIMKLA, HPRT1, KCNC2, PLXNA4, FUT4, DBN1, SYNPO2, CCNA2, TNFRSF11A, FAM167A, TIPARP, LSM12
Column: Table1.xlsx-Target_mRNA_prediction-Unnamed_26

Paper: PMC11903756 (part 2 of 5)
